Gene lists read by software from the paper's tables and supplementary files (Rummagene). Names were converted to human gene symbols, whatever the organism studied; row order is not kept.

Genes (15): ACP5, ATP6V0D2, CLCN7, CSF1R, CTSK, DCSTAMP, GAB2, IKBKB, MITF, MMP9, NFATC1, OCSTAMP, SPP1, TFEC, TRAF6
Column: 41467_2023_36810_MOESM9_ESM.xlsx-Fig_2c-GENE

Genes (338): A2M, ABCA1, ABCG2, ACAT2, ACO1, ACOT1, ACOT4, ADCK2, ADM, ADTRP, AIG1, AK3, ALKBH3, AMDHD2, ANOS1, ANPEP, APOC2, APTX, ARV1, ASRGL1, ATF3, ATG4A, ATL1, ATL3, ATP10A, ATP6V0D2, B3GNT7, BAG5, BCL6, BDH2, BECN1, BOLA2B, BPHL, C2, C2orf76, C8B, CA2, CAVIN3, CBR4, CBX6, CCDC159, CCDC50, CCL18, CCL2, CCL20, CCL23, CCL3, CCNC, CCZ1B, CD109, CD5L, CD69, CDCA7L, CDCP1, CDKN1A, CENPV, CEP15, CFAP36, CFAP97, CH25H, CHD1L, CISH, CLEC11A, CLEC5A, CLK1, COL1A1, CORO1A, CRYL1, CSRNP1, CTSW, CXCL5, CXCL8, DCAF6, DCSTAMP, DCUN1D5, DDX28, DGCR6, DHCR24, DHFR, DHRS3, DHRS7B, DNAJC30, DNAJC5B, DNASE2B, DTD1, DUSP2, EBP, ECHDC2, ECI2, EGLN1, EGR1, ERAP2, EREG, ERG28, EVI5, EXOSC6, FADS1, FAHD2A, FAIM, FAM3B, FAM89A, FARP1, FBXO9, FCGR2B, FCHO2, FCN1, FGL2, FHIT, FHL1, FN1, FOLR1, FOSB, FUCA1, GADD45B, GADD45G, GALNT12, GET1, GIMAP4, GLRX5, GMPR, GMPR2, GNG11, GNG12, GPAA1, GPD1, GPR137B, GPR183, GPX3, GRK6, GSKIP, GSTM4, GSTT1, GSTZ1, GTF2H2, GTPBP6, H1-2, H2AC18, H2AX, HBEGF, HDAC3, HDDC3, HEBP2, HENMT1, HES2, HEXIM1, HIBADH, HILPDA, HIPK2, HLA-DOA, HLA-DQB2, HLA-DRB5, HPGD, HPGDS, HRAS, HSD17B14, HSD17B8, HSPA1B, ICAM1, ID3, IDNK, IER2, IER3, IFI27, IFI27L1, IFITM2, IFRD1, IFRD2, IFT57, IGFBP2, IGFLR1, IGLL5, INTS6, ITGAM, ITGB5, ITPR2, JAKMIP2, KDM6B, KLHDC2, KMO, KYAT3, LGMN, LILRA6, LILRB1, LIMD2, LONRF1, LPIN2, LSAMP, MACC1, MAFF, MANBAL, MAP1LC3A, METTL9, MGAT5, MGMT, MIF4GD, MIX23, MLF1, MLPH, MMAB, MME, MOSPD1, MPEG1, MRC1, MSMO1, MSRB2, MT-ATP8, MTMR11, MXD1, MYLIP, MYO6, NAGLU, NBPF1, NFKBID, NFKBIE, NIBAN2, NME4, NMRAL1, NR4A1, NR4A2, NRP2, NSMCE4A, NUDT18, OPTN, OSM, P2RY11, PAQR5, PCGF5, PDCD7, PDCL, PDGFC, PEX2, PGM1, PHLDA2, PHYKPL, PIGH, PIGX, PIK3IP1, PIM1, PLEKHA3, PMP22, PNRC2, PON2, PPM1B, PRKCH, PROCR, PROS1, PRPSAP1, PRXL2A, PSD3, PSME4, PTCRA, PTPRE, RAB22A, RAD51C, RARS2, RBP4, RETREG1, RFNG, RGS2, RNF14, RNF144B, RNF8, RTN1, SC5D, SCARB1, SCGB3A1, SDC2, SEC22C, SEL1L3, SELENON, SERINC2, SESN1, SIRAL1, SLC16A10, SLC1A3, SLC2A3, SLC2A8, SLC35E3, SLC35H1, SLC39A4, SLC44A2, SLC46A3, SLC47A1, SLC67A1, SMAP2, SMPD1, SOBP, SOCS3, SPARC, SPOCD1, SPP1, SPRING1, SPTLC2, SQLE, SRD5A3, SSBP4, ST6GALNAC2, STK16, SULT1A1, TAGAP, TANC2, TBC1D1, TCN2, TCOF1, TCTN3, TEX14, THAP11, THBD, TMEM128, TMEM14A, TMEM254, TNFSF10, TOB1, TPGS2, TRAPPC12, TSC22D2, TTC39B, TULP4, UBA5, UBASH3B, UROS, VCAN, VGLL4, WIPI1, WWTR1, XPA, YEATS4, YPEL3, ZDHHC19, ZFAND1, ZFP36L1, ZFYVE21, ZMYND15, ZNF226, ZNF331, ZNF90, ZNG1B, ZSWIM7
Column: 41467_2023_36810_MOESM9_ESM.xlsx-FIg_3a-Unnamed_0

Genes (15): ACP5, ADGRE1, ATP6V0D2, CALCR, CTSK, DCSTAMP, GAB2, ITGB3, MITF, MMP9, NFATC1, OCSTAMP, SRC, TFEC, TRAF6
Column: 41467_2023_36810_MOESM9_ESM.xlsx-Fig_3b-gene

Genes (11): ATP6V0D2, CSF1R, CTSK, DCSTAMP, ITGB3, MITF, MMP9, NFATC1, OCSTAMP, OSTM1, TNFRSF11A
Column: 41467_2023_36810_MOESM9_ESM.xlsx-Fig_3d-Gene

Genes (340): A2M, ABCA1, ABCG2, ACAT2, ACO1, ACOT1, ACOT4, ADCK2, ADM, ADTRP, AIG1, AK3, ALKBH3, AMDHD2, ANOS1, ANPEP, APOC2, APTX, ARV1, ASRGL1, ATF3, ATG4A, ATL1, ATL3, ATP10A, ATP6V0D2, B3GNT7, BAG5, BCL6, BDH2, BECN1, BOLA2B, BPHL, C2, C2orf76, C8B, CA2, CAVIN3, CBR4, CBX6, CCDC159, CCDC50, CCL18, CCL2, CCL20, CCL23, CCL3, CCNC, CCZ1B, CD109, CD5L, CD69, CDCA7L, CDCP1, CDKN1A, CENPV, CEP15, CFAP36, CFAP97, CH25H, CHD1L, CISH, CLEC11A, CLEC5A, CLK1, COL1A1, CORO1A, CRYL1, CSRNP1, CTSW, CXCL5, CXCL8, DCAF6, DCSTAMP, DCUN1D5, DDX28, DGCR6, DHCR24, DHFR, DHRS3, DHRS7B, DNAJC30, DNAJC5B, DNASE2B, DTD1, DUSP2, EBP, ECHDC2, ECI2, EGLN1, EGR1, ERAP2, EREG, ERG28, EVI5, EXOSC6, FADS1, FAHD2A, FAIM, FAM3B, FAM89A, FARP1, FBXO9, FCGR2B, FCHO2, FCN1, FGL2, FHIT, FHL1, FN1, FOLR1, FOSB, FUCA1, GADD45B, GADD45G, GALNT12, GET1, GIMAP4, GLRX5, GMPR, GMPR2, GNG11, GNG12, GPAA1, GPD1, GPR137B, GPR183, GPX3, GRK6, GSKIP, GSTM4, GSTT1, GSTZ1, GTF2H2, GTPBP6, H1-2, H2AC18, H2AX, HBEGF, HDAC3, HDDC3, HEBP2, HENMT1, HES2, HEXIM1, HIBADH, HILPDA, HIPK2, HLA-DOA, HLA-DQB2, HLA-DRB5, HPGD, HPGDS, HRAS, HSD17B14, HSD17B8, HSPA1B, ICAM1, ID3, IDNK, IER2, IER3, IFI27, IFI27L1, IFITM2, IFRD1, IFRD2, IFT57, IGFBP2, IGFLR1, IGLL5, INTS6, ITGAM, ITGB5, ITPR2, JAKMIP2, KDM6B, KLHDC2, KMO, KYAT3, LGMN, LILRA6, LILRB1, LIMD2, LONRF1, LPIN2, LSAMP, MACC1, MAFF, MANBAL, MAP1LC3A, MARCHF2, METTL9, MGAT5, MGMT, MIF4GD, MIX23, MLF1, MLPH, MMAB, MME, MOSPD1, MPEG1, MRC1, MSMO1, MSRB2, MT-ATP8, MTMR11, MXD1, MYLIP, MYO6, NAGLU, NBPF1, NFKBID, NFKBIE, NIBAN2, NME4, NMRAL1, NR4A1, NR4A2, NRP2, NSMCE4A, NUDT18, OPTN, OSM, P2RY11, PAQR5, PCGF5, PDCD7, PDCL, PDGFC, PEX2, PGM1, PHLDA2, PHYKPL, PIGH, PIGX, PIK3IP1, PIM1, PLEKHA3, PMP22, PNRC2, PON2, PPM1B, PRKCH, PROCR, PROS1, PRPSAP1, PRXL2A, PSD3, PSME4, PTCRA, PTPRE, RAB22A, RAD51C, RARS2, RBP4, RETREG1, RFNG, RGS2, RNF14, RNF144B, RNF8, RTN1, SC5D, SCARB1, SCGB3A1, SDC2, SEC22C, SEL1L3, SELENON, SEPTIN10, SERINC2, SESN1, SIRAL1, SLC16A10, SLC1A3, SLC2A3, SLC2A8, SLC35E3, SLC35H1, SLC39A4, SLC44A2, SLC46A3, SLC47A1, SLC67A1, SMAP2, SMPD1, SOBP, SOCS3, SPARC, SPOCD1, SPP1, SPRING1, SPTLC2, SQLE, SRD5A3, SSBP4, ST6GALNAC2, STK16, SULT1A1, TAGAP, TANC2, TBC1D1, TCN2, TCOF1, TCTN3, TEX14, THAP11, THBD, TMEM128, TMEM14A, TMEM254, TNFSF10, TOB1, TPGS2, TRAPPC12, TSC22D2, TTC39B, TULP4, UBA5, UBASH3B, UROS, VCAN, VGLL4, WIPI1, WWTR1, XPA, YEATS4, YPEL3, ZDHHC19, ZFAND1, ZFP36L1, ZFYVE21, ZMYND15, ZNF226, ZNF331, ZNF90, ZNG1B, ZSWIM7
Column: 41467_2023_36810_MOESM7_ESM.xlsx-Sheet1-Gene
Caption: RNA-seq (scRNAseq) analysis on a lung explant from a PAM child with a homozygous SLC3**4**  Supplementary Data 4

Paper: PMC9981730
